Paper: PMC3912901
Source: Rummagene, which extracts columns of genes from supplementary tables. Genes are given as human symbols even where the study used another organism, and not in the table's order.

Column: 2051-5960-2-1.pdf-12-Unnamed_9
Genes (5): MT-ND2 MT-ND3 MT-ATP8 MT-ATP6 MT-ND4
